Gene lists read by software from the paper's tables and supplementary files (Rummagene). Names were converted to human gene symbols, whatever the organism studied; row order is not kept.

Genes (13): CCR5, CCR1, IFI16, XPNPEP2, XCR1, CXCL10, USP25, RNF125, CCR3, IFI44, MICB, IFIT3, CCRL2
Column: supplementary_materials_final_bbae311.pdf-45-Gene1; supplementary_table_bbae311.xlsx-Table_S1-Gene1

Genes (7): LAP3, GBP1, RIGI, KLRK1, CCL19, CCL8, CASP1
Column: supplementary_materials_final_bbae311.pdf-45-Gene2; supplementary_table_bbae311.xlsx-Table_S1-Gene2

Genes (7): STAT1, SCO2, IFI16, RSAD2, OASL, SERPING1, IFI44
Column: supplementary_materials_final_bbae311.pdf-47-Gene1; supplementary_table_bbae311.xlsx-Table_S3-Gene1

Genes (8): MBL2, IRF7, COX20, RIGI, BRCA1, IRF2, OASL, GBP1
Column: supplementary_materials_final_bbae311.pdf-47-Gene2; supplementary_table_bbae311.xlsx-Table_S3-Gene2

Genes (15): IFIT1, IFIT2, KRT1, IFI44L, S100P, XAF1, OAS1, HNMT, SIPA1L1, RTP4, LORICRIN, DFFA, SIGLEC1, RSAD2, OAS3
Column: supplementary_materials_final_bbae311.pdf-50-Gene1; supplementary_table_bbae311.xlsx-Table_S5-Gene1

Genes (16): OAS3, GP5, CD163, DDX60, CASP3, KRT1, IFI35, HERC6, AOC1, HERC5, FLG, IFI44, IFIT2, CACYBP, IFI44L, RAP1A
Column: supplementary_materials_final_bbae311.pdf-50-Gene2; supplementary_table_bbae311.xlsx-Table_S5-Gene2

Genes (10): TRPV2, SFTPB, SFTPC, STRA6, S100P, TOP2A, PMEL, NEIL3, TRIM28, FGL1
Column: supplementary_materials_final_bbae311.pdf-56-Gene1; supplementary_table_bbae311.xlsx-Table_S9-Gene1

Genes (13): TRPM8, NAPSA, FGG, AGER, NEIL3, EXO1, FGB, SFTPA1, MAGEA3, SFTPA2, ADRA2A, PIGR, RBP4
Column: supplementary_materials_final_bbae311.pdf-56-Gene2; supplementary_table_bbae311.xlsx-Table_S9-Gene2

Genes (14): CCRL2, TDRD7, RNF125, CXCL10, IFIH1, XPNPEP2, IFIT3, XCR1, MICB, USP25, CCR1, CCR3, IFI44, CCR5
Column: supplementary_materials_final_bbae311.pdf-60-Gene1; supplementary_table_bbae311.xlsx-Table_S12-Gene1

Genes (8): CCL8, LAP3, CCL19, DHX58, TACC1, GBP1, RIGI, KLRK1
Column: supplementary_materials_final_bbae311.pdf-60-Gene2; supplementary_table_bbae311.xlsx-Table_S12-Gene2

Genes (13): NAT8, PYCR3, GCH1, SRM, XPNPEP1, SNX2, TRIM5, IFI16, LAP3, XPNPEP2, TDRD7, PRODH, SNTB1
Column: supplementary_materials_final_bbae311.pdf-61-Gene1; supplementary_table_bbae311.xlsx-Table_S13-Gene1

Genes (9): DTNB, SAT1, CDK17, DNPEP, DDX41, BTBD1, FNBP1, LAP3, ALPG
Column: supplementary_materials_final_bbae311.pdf-61-Gene2; supplementary_table_bbae311.xlsx-Table_S13-Gene2

Genes (13): NFIL3, STAT1, IFIT3, CCR5, TDRD7, IFI44, XPNPEP2, FOXO1, CXCL10, IFI16, CCR1, ZBP1, TLR4
Column: supplementary_materials_final_bbae311.pdf-62-Gene1; supplementary_table_bbae311.xlsx-Table_S14-Gene1

Genes (9): CCL8, GBP1, CCNG2, CIRBP, CDK17, IRF7, CASP1, LAP3, BHLHE41
Column: supplementary_materials_final_bbae311.pdf-62-Gene2; supplementary_table_bbae311.xlsx-Table_S14-Gene2

Paper: PMC11221888
